Gene lists read by software from the paper's tables and supplementary files (Rummagene). Names were converted to human gene symbols, whatever the organism studied; row order is not kept.

Genes (144): AGK, AKT1, ARAF, ATM, ATR, AURKB, AXL, CASK, CDK1, CDK10, CDK12, CDK13, CDK14, CDK16, CDK17, CDK2, CDK20, CDK4, CDK5, CDK6, CDK7, CDK9, CHEK1, CHEK2, CLK1, CLK2, CLK3, CSK, CSNK1A1, CSNK1G2, DGKA, DGKH, DYRK1B, EIF2AK2, EIF2AK3, ERN1, FAM20B, FAM20C, FER, GAK, GCK, GRK5, GSK3A, GSK3B, ILK, IRAK1, IRAK2, IRAK4, ITPK1, LATS1, LATS2, LRRK2, LYN, MAP2K1, MAP2K2, MAP2K3, MAP2K4, MAP2K5, MAP2K6, MAP2K7, MAP3K1, MAP3K10, MAP3K11, MAP3K2, MAP3K20, MAP3K21, MAP3K3, MAP3K4, MAP3K5, MAP3K6, MAP4K3, MAP4K5, MAPKAPK3, MARK1, MARK2, MARK3, MARK4, MAST3, MAST4, MASTL, MET, MLKL, MST1, MTOR, NEK1, NEK3, NEK4, NEK7, NEK8, NEK9, NLK, NPR2, OSR1, PAK2, PAK4, PAN3, PDK1, PI4KB, PIK3C3, PIK3CA, PIK3CB, PIK3CD, PIKFYVE, PIP4K2A, PIP4K2C, PKD1, PKD2, PKN1, PKN2, PLK1, PRKDC, PTK2, RAF1, RIPK4, ROCK1, ROCK2, RPS6KB2, RPS6KC1, SGK1, SGK3, SIK3, SLK, SMG1, SNRK, SRC, SRPK1, SRPK2, STK10, STK11, STK17A, STK24, STK26, STK3, STK32C, STK38L, TAOK2, TBK1, TLK1, TLK2, TNK2, TP53RK, ULK1, ULK3, VRK2
Column: media-1.xlsx-Table_S1_-_KinATIV_profiling-Profile_compound_in_A375_lysate

Genes (21): ADRM1, AKT1S1, APEX1, DCTN3, EIF3G, EIF3L, GAPDH, GRN, HDGF, HNRNPAB, PSMC5, PYGB, RPL15, RPL27, RPS15, SCAF11, SERPINH1, SLC10A3, TIGD5, TRIM13, UBA52
Column: media-4.xlsx-Table_S4A_A375_WT_0nM-Gene_Symbol

Genes (248): AARS1, ACAA1, ADAR, ADIPOR1, AGRN, AK2, ALYREF, AMOTL2, ANAPC13, ANKRD11, ANXA2, APH1A, ARF1, ARHGDIA, ATG12, AUP1, AURKB, BAG1, BAP1, BECN1, BEST1, BET1L, BRD4, BRMS1, C19orf44, C1QBP, CCDC12, CCDC142, CDC37, CDK11A, CDK11B, CDK4, CEMIP2, CENPL, CERS2, CFL1, CHMP1A, CHTOP, CIAPIN1, CLPTM1L, CNBP, CNTNAP3C, COG8, CRTC2, CSDE1, CSNK1A1, CSNK2B, CTBP1, CTDNEP1, DCBLD2, DCUN1D5, DDX39A, DDX3X, DDX49, DDX5, DDX56, DKC1, DNAJB1, DUS1L, DVL1, DXO, E2F6, EBNA1BP2, EEF1D, EEF2, EHD1, EIF3B, EIF3G, EIF3L, EIF4A1, EIF4B, EIF4G2, EIF4H, EIF5, EIF6, ELOVL1, ENSA, ERH, ERRFI1, FARSA, FAU, FBXO22, FDPS, FIBP, FOSL1, FOXM1, FTSJ3, GAPDH, GGCT, GNB2, GPATCH4, GPRC5A, GPS1, GPS2, GRB2, GRINA, GUK1, HDGF, HMBS, HMGN1, HNRNPA1, HNRNPDL, HNRNPH1, HNRNPL, HNRNPU, HSPA8, HSPA9, HSPD1, IFRD2, IL13RA2, IMPDH2, JTB, KCNN4, KHSRP, KIF22, KPNB1, LDHA, LETM1, LONP1, LZTS2, MAGEA2, MAGEA2B, MEAK7, MED10, MEN1, MIA, MOGS, MOK, MRPL53, MRPL55, MRPS11, MSTO1, MT2A, MYBBP1A, NACA, NBPF10, NDUFA5, NOP16, NOP2, NOP53, NOP56, NPAS2, NPIPB12, NPIPB2, NPIPB3, NPIPB4, NR1H2, NUCLEOLIN, OAZ2, OVOL2, P4HB, PABPC1, PCBP4, PDPK1, PHB1, PHB2, PHC2, PHLDA3, PKM, PLEC, PLOD3, POM121C, PPP1CA, PPP1CC, PPP1R14B, PRDX2, PRELID3B, PSMA2, PSMC5, PSMD6, PUF60, PXN, PYCR1, RAB34, RABGGTB, RACK1, RANBP1, RBM39, RBM8A, RNF126, RNPS1, RPL13, RPL13A, RPL18, RPL28, RPL30, RPL31, RPL32, RPL35, RPLP0, RPS13, RPS15, RPS19BP1, RRP12, SAP30BP, SCRIB, SDF4, SERBP1, SERPINH1, SF1, SH3BGRL3, SHC1, SHMT2, SIRT7, SLC16A1, SLC25A6, SLC2A1, SLC38A2, SLC43A3, SMARCE1, SMIM15, SMPD4, SNRPB, SNX22, SNX5, SOX10, SRM, SRSF7, SRSF9, STARD7, STOML2, SYVN1, TAF10, TAF1D, TARBP2, THAP7, TIAL1, TMEM115, TMEM179B, TPM3, TRAF4, TRIR, TRMT1, TRMT112, TUFM, UBA52, UBE2M, UBE2Q1, USF1, VIM, WDR13, WDR46, WDR74, WDR83, WWTR1, YKT6, YY1AP1, ZBTB45
Column: media-4.xlsx-Table_S4B_A375_WT_100nM-Gene_Symbol

Genes (23): ATL2, C1orf35, CCT7, CIRBP, DHPS, EMP3, FAM32A, GRHPR, GRINA, HNRNPA1, ITPRID2, METAP2, MOV10, NME1-NME2, RAB11B, RNPS1, RPL26L1, RUSF1, SAE1, SERPINH1, TAF1C, TMEM129, TRIOBP
Column: media-4.xlsx-Table_S4C_A375_G579S_0nM-Gene_Symbol

Genes (18): AKT2, CENPL, CIRBP, CRTC2, GSN, IRF3, MDH2, MT2A, NPDC1, PTBP1, RUVBL2, SAE1, SSBP4, SZRD1, TAF10, TRAPPC4, TRIM13, UBALD1
Column: media-4.xlsx-Table_S4D_A375_G579S_100nM-Gene_Symbol

Genes (16): APRT, BRI3, CD44, CKB, CNOT9, CSNK1E, FANCG, GRIN3B, HMG20B, KHNYN, MRPS12, PIH1D1, RPL38, RPL7A, SUGP2, UNKL
Column: media-4.xlsx-Table_S4E_CAL51_WT_0nM-Gene_Symbol

Genes (242): ACIN1, ACTG1, AJUBA, AK2, ALDOA, ALYREF, ANKRD11, ANXA5, APEX1, ARHGDIA, ARL6IP1, ARMCX6, ATF4, ATP5F1B, AUP1, BAP1, BCAR1, BCLAF1, BIRC5, BMP4, BOD1, BRI3, BRMS1, BSG, C19orf44, C1QBP, C1orf35, CALR, CCDC12, CCND1, CDC37, CDC42SE1, CDCA3, CDK16, CDK2AP2, CERS1, CLSTN1, CNBP, CNN2, COX7A2, CSNK1D, CSTB, CTBP1, CUTA, DCUN1D5, DDX19A, DDX39A, DDX39B, DDX41, DDX5, DDX56, DNAJB1, DNAJC8, DTYMK, DUS1L, DYNLL1, EEF2, EIF1, EIF3G, EIF4A1, EIF4A2, EIF4A3, EIF4G2, EIF4H, EIF6, EMG1, ENSA, EOLA2, ETF1, EZR, FANCG, FASTKD4, FBL, FLII, GAPDH, GNB2, GNL3, GSPT1, H2AZ1, H3-3B, HCFC1R1, HDAC7, HNRNPA1, HNRNPDL, HNRNPH1, HNRNPL, HOXA10, HOXA9, HSPA8, HSPA9, IFRD2, ILF2, IMPDH2, INTS11, ISYNA1, IVNS1ABP, JAG1, JPT1, JTB, LYAR, MAD2L1, MATR3, MORF4L1, MRPL53, MRPL55, MRPL9, MSTO1, NAA50, NACA, NECTIN2, NOP16, NOP2, NPIPB11, NPIPB12, NPIPB3, NUP62, OAZ2, P4HB, PABPC1, PABPC4, PAF1, PCSK7, PHB2, PHF23, PIH1D1, PITPNM1, PKM, PLK2, PLXND1, POLR2E, POLR2J3, POLRMT, POM121C, PPP1CA, PPP1CC, PRC1, PRMT5, PSMD2, PTBP1, PTMA, PTOV1, PUF60, PWP2, PYCR1, RAB34, RABGGTB, RACK1, RAN, RANBP1, RAVER1, RBM23, RBM39, REEP4, RHEB, RNF126, RNF40, RNPS1, RPL10, RPL10A, RPL13, RPL13A, RPL17, RPL18, RPL23, RPL24, RPL3, RPL30, RPL32, RPL35, RPL4, RPL41, RPL6, RPL7A, RPL9, RPS13, RPS14, RPS15A, RPS17, RPS19BP1, RPS20, RPS23, RPS24, RPS25, RPS28, RPS3A, RRP7A, RUMY1, RUMY2, S100A4, SDHC, SERBP1, SF1, SF3A1, SF3A2, SFPQ, SHMT2, SIK1, SLC25A1, SLC25A11, SLC25A3, SLC25A39, SLC25A6, SLC35B1, SLC35E2B, SLC38A2, SMPD4, SNRNP200, SNRPA1, SPOUT1, SRRM2, SRSF2, SRSF9, SSRP1, STARD7, STRN4, SUPT4H1, SYNCRIP, TAF10, TAGLN, TARBP2, TBCB, TCP1, TFAP2A, TGFB1I1, TM4SF1, TMEM11, TMEM115, TPM1, TPM3, TPT1, TRA2B, TRAF4, TUBB6, TUFM, TUG1, UBE2D3, UBE2I, UBE2S, VCP, WWTR1, YWHAZ, ZFAND5
Column: media-4.xlsx-Table_S4F_CAL51_WT_100nM-Gene_Symbol

Genes (15): CDC37, CLIC1, DDX39A, FDPS, FIBP, LAMTOR1, PIEZO1, PLEKHJ1, PPIA, RAB1B, RPL27, RPS29, TLE2, TRNP1, XPO1
Column: media-4.xlsx-Table_S4G_CAL51_G579S_0nM-Gene_Symbol

Genes (27): ARPC4-TTLL3, CD81, CYBC1, DYNC2I2, FAAP20, GRN, HMGN1, HNRNPD, JUP, LGALS1, MBD3, MCMDC2, MRPL53, NDUFV1, PLEKHJ1, PSMB4, RAB1B, RAB5IF, RPL10, RPS5, SAT2, STXBP2, TPT1, TRNP1, TUBG1, WDR91, ZWINT
Column: media-4.xlsx-Table_S4H_CAL51_G579S_100nM-Gene_Symbol

Genes (11): ACTG1, ATG4B, ATP5PB, CALU, GPS2, HMGN1, MAT2A, PIH1D1, SH3GL1, ST3GAL4, TMEM179B
Column: media-4.xlsx-Table_S4I_DLD1_WT_0nM-Gene_Symbol

Genes (179): ACAA1, ADIPOR1, AIRIM, ALYREF, ARFGAP1, ATG4B, ATP5MC1, ATP6V0B, AURKB, BET1L, BLMH, BOD1, BRD4, C19orf44, C1QBP, CALR, CD151, CDC42SE1, CDIPT, CDK11A, CHMP1A, CIAO2B, CNBP, CNPY2, COL9A3, CTBP1, CTBP2, CTDNEP1, DARS2, DAZAP1, DCBLD2, DCUN1D5, DDX3X, DDX47, DDX5, DDX56, DHPS, DHX15, DKC1, DPP9, DRAP1, DYNLL1, EEF2, EIF3H, EIF4A1, EIF4G2, EMG1, ENSA, ERCC1, EWSR1, EXOSC3, EXOSC9, FASTKD4, FOSL1, FOXM1, FTSJ3, GNB2, GPATCH4, GPRC5A, GPS1, GRINA, GTF2F1, HNRNPA1, HNRNPD, HNRNPH1, HNRNPL, HNRNPU, HSPA9, HSPD1, IGFBP3, IMPDH2, INHBA, INO80E, INTS11, ITGA3, JMJD4, KCNN4, KHSRP, KNOP1, LBHD1, LGALS3BP, LIF, LMF2, M6PR, MEN1, MFSD12, MOGS, MRPL51, MRPL55, MRPL9, MSTO1, NAA50, NACA, NOP16, NOP2, NPIPA1, NR2C2AP, P4HB, PAN2, PCBP4, PDPK1, PEA15, PGAP6, PHB2, PKM, POLR1C, POLR2E, PRELID3B, PRPF8, PRRC2A, PSMC3, PSMD4, PSME3, PTRH2, PXN, RAB34, RABGGTB, RACK1, RAVER1, RBM39, REEP4, RFXANK, RHOT2, RIC8A, RNF126, RNPS1, RPL11, RPL13A, RPL18, RPL27, RPL3, RPL30, RPL4, RPL7A, RPLP0, RPS10, RPS17, RPS25, RPS3A, RPS8, RRP7A, SERF2, SF1, SF3B2, SHC1, SHISA5, SIRT7, SLC2A1, SLC35B2, SLC35E2B, SLC38A2, SMIM7, SNRPA1, SNRPB2, SOX10, STOML2, TAF1D, TNPO2, TPM1, TPT1, TRAF4, TRIM28, TRIR, UBE2M, UBE2Q1, UBE2S, UBE2V1, UBXN1, UQCRQ, USP22, VGLL4, VIM, WDR74, YBX3, YTHDF1, YY1AP1, ZFAND5, ZNF384, ZNF7
Column: media-4.xlsx-Table_S4J_DLD1_WT_100nM-Gene_Symbol

Genes (29): BCAR1, CD81, CDK11A, COMMD4, DAXX, EHD1, EPCAM, FDFT1, GSTP1, HDAC7, HMGA1, IRF3, METTL2B, MYL12A, NACC1, NAT9, NRDC, POLD4, PQBP1, RAB11B, REXO2, RHOC, RPL7A, RPS15, SLC2A4RG, SPINT2, TM7SF2, UBE2M, UBXN11
Column: media-4.xlsx-Table_S4K_DLD1_G579S_0nM-Gene_Symbol

Genes (86): AKT2, ANKRD11, AP3D1, ARHGDIA, ATIC, CARS1, CCAR1, CD151, CLDND1, COMMD4, COPS6, CORO1B, CORO1C, CPNE1, CSNK2B, CTBP1, DDX5, DDX56, EIF1AD, EIF4A1, EIF4G2, EPCAM, ERRFI1, EWSR1, FASTKD4, FLII, FLNA, GTSE1, HBS1L, HINT1, HMGN3, HNRNPH1, HP1BP3, HSD17B10, HSPD1, IFRD2, LAMA5, LMF2, LRCH4, MAT2A, MGAT4B, MGST3, MRPL27, MSTO1, MYL6, NAT9, NOP56, NPIPB3, NSMF, P4HB, PKMYT1, PLXNB2, POM121, PPOX, PRPF40A, PSMD11, PSMD13, PSMD2, PSME2, RACK1, RBM3, RHOC, RHOF, RHOT2, RORA, RPL30, RPL7A, RPS24, SF1, SFPQ, SHISA5, SLC16A1, SLC25A1, SLC75A1, SPINT1, SPTLC1, SRP19, STARD10, STRN4, SUGP2, TBC1D3C, TPI1, TPRA1, TRAF4, UBE2M, UBE2N
Column: media-4.xlsx-Table_S4L_DLD1_G579S_100nM-Gene_Symbol

Genes (24): ARPC1A, CALR, CCDC88A, CD151, CIRBP, COL18A1, H3-3B, LTA4H, MPDU1, PDAP1, PLEKHG4, POLR2E, POLR2I, PTPRA, RASA4, RPL7A, RPS11, RPS18, SDC1, SLC35E2B, TPM4, VEGFA, XPO5, ZBED11
Column: media-4.xlsx-Table_S4M_MDA-MB-231_WT_0nM-Gene_Symbol

Genes (148): ACP2, ACTB, AJUBA, ALYREF, ARHGDIA, ARL6IP1, ARPC1A, ARRDC1, ASXL1, ATP5MF, ATXN2L, AURKB, BAG1, BCL2L1, BOD1, BRMS1, BUD31, BZW1, CALR, CCNL2, CD46, CDC37, CDC42SE1, CHMP1A, CORO1C, CSNK1D, CYREN, DAXX, DDX39A, DDX3X, DDX56, DMAP1, DNAJB6, DNMBP, DPP7, DPP9, EEF2, EHD1, EIF1, EIF4A1, EIF4G2, EIF6, ELOB, ELOVL1, ENC1, ENO1, EOLA2, EPHA2, F3, FAU, FCGRT, FLNA, FLOT1, FOSL1, GAK, GPRC5A, HBEGF, HMGA1, HMGN1, HNRNPAB, HNRNPH1, HNRNPL, HSPA8, IFRD2, ILF2, IRF1, ITGA5, KHSRP, KRI1, KRR1, MBD1, MFSD12, MT1E, MTA2, MUC1, MUS81, MYH9, NADK, NECTIN2, NELFCD, NEU1, NFE2L2, NFKBIA, NUP62, PHC2, PLAU, PLEC, PLK2, POLD2, POLR1C, PRELID3B, PSMC3, PSMC5, PTBP1, PXN, RAB34, RAN, RELA, RFWD3, RGL2, RHOC, RND3, RNPS1, RPL10A, RPL13, RPL18, RPL19, RPL23, RPL3, RPL30, RPL32, RPL4, RPL41, RPL8, RPL9, RPS14, RPS15A, RPS17, RPS6, RRP7A, SF1, SHARPIN, SLC2A1, SMNDC1, SMPD4, SNAI2, SNRPB, SNX5, SRSF1, SRSF5, SUPT4H1, SZT2, TAGLN2, TNFRSF1A, TNIP1, TOMM20, TPRA1, TPT1, TRMT1, TSC22D1, UBE2J2, VEGFA, VPS51, WDR1, WDR45B, WDR46, ZFAND5, ZNF276
Column: media-4.xlsx-Table_S4N_MDA-MB-231_WT_100nM-Gene_Symbol

Genes (20): AHCY, CAV1, DUS1L, EIF3I, ENC1, FASTK, FTSJ1, HYI, PSME2, PTPRF, RAB34, RIC8A, RPL13A, RPL18A, SAT2, SLC25A1, SPAG5, SPTAN1, TPD52L2, WDR45
Column: media-4.xlsx-Table_S4O_MDA_G579S_0nM-Gene_Symbol

Genes (40): ACADVL, AUP1, CFL2, CHORDC1, CLK1, CSNK1D, CUTA, CYP1B1, DDX39B, DDX5, DDX56, EEF2, EHD1, EIF4A2, EIF4G1, EIF4G2, GPI, HNRNPH1, HNRNPL, IFRD2, LRRFIP2, MRPL2, MRPL9, MT2A, NACA, NFE2L2, NPTN, OGFOD3, PABPC1, PLAU, PTOV1, RPL13A, RPL3, RPLP0, SERPINE1, TPRA1, VPS29, WDR45, ZFAND5, ZNF706
Column: media-4.xlsx-Table_S4P_MDA_G579S_100nM-Gene_Symbol

Genes (137): ABCA12, ABCA13, ADAMTS20, ADGRV1, AHNAK2, AKAP9, ANK2, ANK3, APC, APOB, ARID1A, ARID1B, ARID2, ASXL1, ATF7IP, ATM, BCL9, BCOR, BCORL1, BICRA, BLTP1, BRCA2, CDKN2A, CFAP46, COL11A1, CPLANE1, CREBBP, CSMD1, CSMD3, CTCF, CUBN, DGKH, DMD, DNAH11, DNAH14, DNAH3, DNAH5, DNAH7, DNAH8, DNAH9, DST, DYNC2H1, DYSF, EP300, ERVW-1, FAM90A26, FAT1, FAT2, FAT3, FBXW7, FCGBP, FLG, FMN2, FRAS1, FSIP2, HLA-DRB5, HMCN1, HMCN2, IGFN1, JAKMIP3, KDM6A, KMT2B, KMT2C, KMT2D, LAMA5, LRP1B, LRRK2, LRTM3, MACF1, MBD6, MED12, MGA, MGAM, MSH3, MSH6, MT-ND5, MUC16, MUC19, MUC4, MUC5AC, NAV3, NBEA, NEB, NF1, NF2, NIPBL, NOTCH1, OBSCN, PBRM1, PCLO, PDS5B, PIK3R1, PKHD1, PKHD1L1, PRB1, PRB3, PTCH1, PTEN, PTPRT, RAD50, RB1, RP1, RYR1, RYR2, RYR3, SEC31A, SETD2, SMAD4, SMARCA4, SPANXN4, SPATA31H1, SPEF2, SPEN, SPTA1, STAB1, STAG2, STK11, SVIL, SYNE1, SYNE2, TAS2R43, TENM3, TP53, TTN, TYRO3, UBR5, UNC79, USH2A, VPS13B, XIRP2, YLPM1, ZBTB20, ZDBF2, ZFHX3, ZFHX4, ZNF292, ZNF664
Column: media-9.xlsx-Table_S9C_-_Recurrent_Mutations-Gene

Genes (976): A3GALT2, AADACL3, AADACL4, ABCA4, ABCD3, ACADM, ACAP3, ACOT11, ACOT7, ACTL8, ACTRT2, ADAM30, ADGRB2, ADGRL2, ADGRL4, ADORA3, AGBL4, AGL, AGMAT, AGO1, AGO3, AGO4, AGRN, AGTRAP, AHCYL1, AHDC1, AIRIM, AJAP1, AK2, AK4, AK5, AKIRIN1, AKNAD1, AKR1A1, AKR7A2, AKR7A3, ALDH4A1, ALG14, ALG6, ALPL, ALX3, AMIGO1, AMPD1, AMPD2, AMY1A, AMY1B, AMY1C, AMY2A, AMY2B, ANGPTL3, ANGPTL7, ANKRD13C, ANKRD65, AP4B1, ARHGAP29, ARHGEF10L, ARHGEF16, ARHGEF19, ARID1A, ARTN, ASAP3, ASB17, ATAD3A, ATAD3B, ATAD3C, ATG4C, ATP13A2, ATP1A1, ATP6V0B, ATPAF1, ATXN7L2, AUNIP, AURKAIP1, AZIN2, B3GALT6, B4GALT2, BARHL2, BCAR3, BCAS2, BCL10, BCL2L15, BEND5, BEST4, BMP8A, BMP8B, BRDT, BSDC1, BSND, BTBD8, BTF3L4, C1QA, C1QB, C1QC, C1QTNF12, C1orf122, C1orf141, C1orf146, C1orf159, C1orf162, C1orf174, C1orf185, C1orf210, C1orf216, C1orf50, C1orf52, C1orf87, C1orf94, C8A, C8B, CA6, CACHD1, CALML6, CAMK2N1, CAMTA1, CAP1, CAPZA1, CAPZB, CASP9, CASQ2, CASZ1, CATSPER4, CC2D1B, CCDC17, CCDC24, CCDC27, CCDC28B, CCDC30, CCNL2, CD101, CD164L2, CD2, CD52, CD53, CD58, CDA, CDC14A, CDC20, CDC42, CDC7, CDCA8, CDCP2, CDK11A, CDKN2C, CELA2A, CELA2B, CELA3A, CELA3B, CELSR2, CENPS, CEP104, CEP85, CEPT1, CFAP107, CFAP144, CFAP276, CFAP57, CHD5, CHI3L2, CHIA, CIMAP2, CIMAP3, CIROZ, CITED4, CLCA1, CLCA2, CLCA4, CLCC1, CLCN6, CLCNKA, CLCNKB, CLDN19, CLIC4, CLSPN, CLSTN1, CMPK1, CNKSR1, CNN3, CNR2, COA7, COL11A1, COL16A1, COL24A1, COL8A2, COL9A2, CORT, CPT2, CPTP, CROCC, CRYZ, CSDE1, CSF1, CSF3R, CSMD2, CTBS, CTH, CTNNBIP1, CTPS1, CTRC, CTTNBP2NL, CYB561D1, CYB5R5, CYP2J2, CYP4A11, CYP4A22, CYP4B1, CYP4X1, CYP4Z1, DAB1, DBT, DCDC2B, DCLRE1B, DDAH1, DDI2, DDOST, DDX20, DENND2C, DENND2D, DEPDC1, DFFA, DFFB, DHCR24, DHDDS, DHRS3, DIO1, DIRAS3, DISP3, DLGAP3, DMAP1, DMBX1, DMRTA2, DMRTB1, DNAJB4, DNAJC11, DNAJC16, DNAJC6, DNAJC8, DNALI1, DNASE2B, DNTTIP2, DOCK7, DPH2, DPH5, DPYD, DR1, DRAM2, DRAXIN, DVL1, E2F2, EBNA1BP2, ECE1, ECHDC2, EDN2, EEIG2, EFCAB14, EFCAB7, EFHD2, EIF2B3, EIF3I, EIF4G3, ELAVL4, ELOA, ELOVL1, EMC1, ENO1, EPB41, EPHA10, EPHA2, EPHA8, EPHB2, EPHX4, EPS15, EPS8L3, ERI3, ERICH3, ERMAP, ERRFI1, ESPN, EVA1B, EVI5, EXO5, EXOSC10, EXTL1, EXTL2, EYA3, F3, FAAH, FAAP20, FABP3, FAF1, FAM110D, FAM131C, FAM151A, FAM167B, FAM229A, FAM43B, FAM76A, FBLIM1, FBXO2, FBXO42, FBXO44, FBXO6, FCN3, FGGY, FGR, FHL3, FNBP1L, FNDC10, FNDC5, FNDC7, FOXD2, FOXD3, FOXE3, FOXJ3, FPGT, FRRS1, FUBP1, FUCA1, GABRD, GADD45A, GALE, GBP1, GBP2, GBP3, GBP4, GBP5, GBP6, GBP7, GCLM, GDAP2, GFI1, GIPC2, GJA4, GJA9, GJB3, GJB4, GJB5, GLIS1, GLMN, GMEB1, GNAI3, GNAT2, GNB1, GNG12, GNG5, GNL2, GPATCH3, GPBP1L1, GPN2, GPR153, GPR157, GPR3, GPR61, GPR88, GPSM2, GPX7, GRHL3, GRIK3, GSTM1, GSTM2, GSTM3, GSTM4, GSTM5, GTF2B, GUCA2A, GUCA2B, H6PD, HAO2, HCRTR1, HDAC1, HECTD3, HENMT1, HES2, HES3, HES4, HES5, HEYL, HFM1, HIPK1, HIVEP3, HMGB4, HMGCL, HMGCS2, HMGN2, HNRNPCL1, HNRNPR, HOOK1, HP1BP3, HPCA, HPCAL4, HPDL, HS2ST1, HSD3B1, HSD3B2, HSPB7, HSPG2, HTR1D, HTR6, HYI, ICMT, ID3, IFFO2, IFI44, IFI44L, IFI6, IFNLR1, IFT25, IGSF21, IGSF3, IL12RB2, IL22RA1, IL23R, INPP5B, INSL5, INTS11, IPO13, IQCC, ISG15, ITGB3BP, JAK1, JUN, KANK4, KAZN, KCNA10, KCNA2, KCNA3, KCNAB2, KCNC4, KCND3, KCNQ4, KDF1, KDM1A, KDM4A, KHDRBS1, KIAA0319L, KIAA2013, KIF17, KIF1B, KIF2C, KLF17, KLHDC7A, KLHL17, KLHL21, KLHL27, KNCN, KPNA6, KTI12, KYAT3, L1TD1, LAMTOR5, LAPTM5, LCK, LDLRAD1, LDLRAD2, LDLRAP1, LEPR, LEPROT, LHX8, LIN28A, LMO4, LPAR3, LRIF1, LRIG2, LRP8, LRRC38, LRRC39, LRRC40, LRRC41, LRRC42, LRRC47, LRRC7, LRRC8B, LRRC8C, LRRC8D, LRRIQ3, LSM10, LURAP1, LUZP1, LYPLA2, LZIC, MAB21L3, MACF1, MAD2L2, MAGI3, MAGOH, MAN1A2, MAN1C1, MANEAL, MAP3K6, MAP7D1, MARCKSL1, MASP2, MAST2, MATN1, MCOLN2, MCOLN3, MEAF6, MECR, MED18, MED8, MEGF6, MFAP2, MFN2, MFSD2A, MIB2, MIER1, MIGA1, MIIP, MKNK1, MMACHC, MMEL1, MMP23B, MNMIP1, MOB3C, MORN1, MOV10, MPL, MROH7, MRPL20, MRPL37, MRPS15, MRTO4, MSH4, MTF1, MTF2, MTFR1L, MTHFR, MTOR, MUL1, MUTYH, MXRA8, MYBPHL, MYCBP, MYCL, MYOM3, MYSM1, NADK, NASP, NBL1, NBPF3, NBPF4, NBPF6, NCDN, NCMAP, NDC1, NDUFS5, NECAP2, NEGR1, NEXN, NFIA, NFYC, NGF, NHLH2, NHSL3, NIPAL3, NKAIN1, NMNAT1, NOC2L, NOL9, NOTCH2, NPHP4, NPPA, NPPB, NR0B2, NRAS, NRDC, NSUN4, NT5C1A, NTNG1, NUDC, ODF2L, OLFM3, OLFML3, OMA1, OPRD1, OR4F16, OR4F29, OR4F5, ORC1, OSBPL9, OSCP1, OTUD3, OVGP1, OXCT2, P3H1, PABPC4, PADI1, PADI2, PADI3, PADI4, PAFAH2, PALMD, PANK4, PAQR7, PARK7, PARS2, PATJ, PAX7, PCSK9, PDE4B, PDIK1L, PDPN, PDZK1IP1, PEF1, PER3, PEX10, PEX14, PGD, PGM1, PHACTR4, PHC2, PHF13, PHGDH, PHTF1, PIGK, PIGV, PIK3CD, PIK3R3, PINK1, PITHD1, PKN2, PLA2G2A, PLA2G2D, PLA2G2E, PLA2G2F, PLA2G5, PLCH2, PLEKHG5, PLEKHM2, PLEKHN1, PLK3, PLOD1, PLPP3, PLPPR4, PLPPR5, PNRC2, PODN, POMGNT1, POU3F1, PPCS, PPIAL4A, PPIE, PPIH, PPM1J, PPP1R8, PPT1, PRAMEF1, PRAMEF10, PRAMEF11, PRAMEF12, PRAMEF13, PRAMEF15, PRAMEF17, PRAMEF18, PRAMEF2, PRAMEF20, PRAMEF4, PRAMEF5, PRAMEF6, PRAMEF7, PRAMEF8, PRAMEF9, PRDM16, PRDM2, PRDX1, PRKAA2, PRKACB, PRKCZ, PRMT6, PROK1, PRPF38A, PRPF38B, PSMA5, PSMB2, PSRC1, PTAFR, PTBP2, PTCH2, PTGER3, PTGFR, PTGFRN, PTP4A2, PTPN22, PTPRF, PTPRU, PUM1, PUSL1, RAB3B, RAB42, RABGGTB, RAD54L, RAP1A, RAP1GAP, RAVER2, RBBP4, RBM15, RBMXL1, RBP7, RCAN3, RCC1, RCC2, REG4, RER1, RERE, RHBDL2, RHCE, RHD, RHOC, RIMKLA, RIMS3, RLF, RNF11, RNF186, RNF19B, RNF207, RNF220, RNF223, RNPC3, ROR1, RPA2, RPAP2, RPE65, RPF1, RPL11, RPL22, RPL5, RPS6KA1, RPS8, RRAGC, RSBN1, RSPO1, RSRP1, RTCA, RUMY2, RUNX3, RWDD3, S100PBP, S1PR1, SAMD11, SAMD13, SASS6, SCMH1, SCNN1D, SCP2, SDC3, SDF4, SDHB, SELENON, SERBP1, SERINC2, SESN2, SF3A3, SFN, SFPQ, SGIP1, SH2D5, SH3BGRL3, SH3GLB1, SIKE1, SKI, SLC16A1, SLC16A4, SLC1A7, SLC22A15, SLC25A24, SLC25A33, SLC25A34, SLC2A1, SLC2A5, SLC2A7, SLC30A2, SLC30A7, SLC35A3, SLC35D1, SLC35E2B, SLC44A3, SLC44A5, SLC45A1, SLC5A9, SLC6A17, SLC6A9, SLC71A1, SLC9A1, SLFNL1, SMAP2, SMIM1, SMIM12, SMPDL3B, SNIP1, SNRNP40, SNX7, SORT1, SPAG17, SPATA21, SPATA6, SPEN, SPOCD1, SPSB1, SRM, SRRM1, SRSF10, SRSF11, SRSF4, SSBP3, SSU72, SSX2IP, ST3GAL3, ST6GALNAC3, ST6GALNAC5, ST7L, STIL, STK40, STMN1, STPG1, STRIP1, STX12, STXBP3, SVBP, SYCP1, SYDE2, SYF2, SYNC, SYPL2, SYT6, SYTL1, SZRD1, SZT2, TACSTD2, TAF12, TAF13, TAL1, TARDBP, TAS1R1, TAS1R2, TAS1R3, TBX15, TCEA3, TCEANC2, TEKT2, TESK2, TEX38, TFAP2E, TGFBR3, THAP3, THEMIS2, THRAP3, TIE1, TINAGL1, TM2D1, TMCO2, TMCO4, TMED5, TMEM125, TMEM167B, TMEM200B, TMEM201, TMEM222, TMEM234, TMEM240, TMEM278, TMEM35B, TMEM39B, TMEM50A, TMEM51, TMEM52, TMEM53, TMEM54, TMEM59, TMEM61, TMEM69, TMEM82, TNFRSF14, TNFRSF18, TNFRSF1B, TNFRSF25, TNFRSF4, TNFRSF8, TNFRSF9, TNNI3K, TOE1, TP73, TPRG1L, TRABD2B, TRAPPC3, TRIM33, TRIM45, TRIM62, TRIM63, TRIT1, TRMT13, TRNAU1AP, TRNP1, TSHB, TSLIG1, TSPAN1, TSPAN2, TSSK3, TTC22, TTC34, TTC39A, TTC4, TTF2, TTLL10, TTLL7, TXLNA, TXNDC12, TYW3, UBE2J2, UBE2U, UBE4B, UBIAD1, UBL4B, UBR4, UBXN10, UBXN11, UQCRH, UROD, USP1, USP24, USP33, USP48, UTP11, UTS2, VAMP3, VANGL1, VAV3, VCAM1, VPS13D, VTCN1, VWA1, WARS2, WASF2, WDR3, WDR47, WDR77, WDTC1, WLS, WNT2B, WNT4, WRAP73, XKR8, YBX1, YIPF1, YRDC, YTHDF2, ZBTB17, ZBTB40, ZBTB48, ZBTB8A, ZBTB8B, ZC3H12A, ZCCHC17, ZDHHC18, ZFP69, ZFP69B, ZFYVE9, ZMPSTE24, ZMYM1, ZMYM4, ZMYM6, ZMYND12, ZNF326, ZNF362, ZNF436, ZNF593, ZNF644, ZNF683, ZNF684, ZNF691, ZNF697, ZNHIT6, ZRANB2, ZSCAN20, ZSWIM5, ZYG11A, ZYG11B, ZZZ3
Column: media-11.xlsx-Table_S11_-_1p_deletions-Gene

Genes (26): ADSS2, ARL2, CCNL1, CEPT1, CMAS, CTNNBL1, CXCR1, DDX39A, DDX46, DNAJA2, EIF5B, ESPL1, H2AC20, HEXIM1, HPRT1, MYH13, NCOR2, NFS1, PARVA, PLD2, POLR2E, QARS1, SYVN1, TRAPPC3, TRPM2, XPR1
Column: media-13.xlsx-Table_S13B_-_GSEA_lethal_genes-Genes

Genes (358): AAK1, ABL2, ACVR1, ACVR1B, ACVR2A, ACVR2B, ACVRL1, AKT1, AKT2, AKT3, ALK, ANKK1, AURKA, AURKB, AURKC, AXL, BLK, BMP2K, BMPR1A, BMPR1B, BMPR2, BMX, BRAF, BRSK1, BRSK2, BTK, BUB1, CAMK1, CAMK1D, CAMK1G, CAMK2A, CAMK2B, CAMK2D, CAMK2G, CAMK4, CAMKK1, CAMKK2, CASK, CDC42BPA, CDC42BPB, CDC42BPG, CDK11A, CDK11B, CDK13, CDK14, CDK15, CDK16, CDK17, CDK18, CDK2, CDK3, CDK4, CDK5, CDK7, CDK8, CDK9, CDKL1, CDKL2, CDKL3, CDKL5, CHEK1, CHEK2, CHUK, CILK1, CIT, CLK1, CLK2, CLK3, CLK4, COQ8A, COQ8B, CSF1R, CSK, CSNK1A1, CSNK1A1L, CSNK1D, CSNK1E, CSNK1G1, CSNK1G2, CSNK1G3, CSNK2A1, CSNK2A2, DAPK1, DAPK2, DAPK3, DCLK1, DCLK2, DCLK3, DDR1, DDR2, DMPK, DSTYK, DYRK1A, DYRK1B, DYRK2, EGFR, EIF2AK1, EIF2AK2, EPHA1, EPHA2, EPHA3, EPHA4, EPHA5, EPHA6, EPHA7, EPHA8, EPHB1, EPHB2, EPHB3, EPHB4, EPHB6, ERBB2, ERBB3, ERBB4, FER, FES, FGFR1, FGFR2, FGFR3, FGFR4, FGR, FLT1, FLT3, FLT4, FRK, FYN, GAK, GRK1, GRK2, GRK3, GRK4, GRK7, GSK3A, GSK3B, HASPIN, HCK, HIPK1, HIPK2, HIPK3, HIPK4, HUNK, IGF1R, IKBKB, IKBKE, INSR, INSRR, IRAK1, IRAK3, IRAK4, ITK, KDR, KIT, LATS1, LATS2, LCK, LIMK1, LIMK2, LRRK2, LTK, LYN, MAK, MAP2K1, MAP2K2, MAP2K3, MAP2K4, MAP2K5, MAP2K6, MAP2K7, MAP3K1, MAP3K10, MAP3K11, MAP3K13, MAP3K15, MAP3K19, MAP3K2, MAP3K20, MAP3K3, MAP3K4, MAP3K5, MAP3K6, MAP3K9, MAP4K1, MAP4K2, MAP4K3, MAP4K4, MAP4K5, MAPK1, MAPK10, MAPK15, MAPK3, MAPK7, MAPK8, MAPK9, MAPKAPK2, MAPKAPK5, MARK1, MARK2, MARK3, MARK4, MAST1, MATK, MELK, MERTK, MET, MINK1, MKNK1, MKNK2, MST1, MST1R, MTOR, MUSK, MYLK, MYLK2, MYLK4, MYO3A, MYO3B, NEK1, NEK10, NEK11, NEK2, NEK3, NEK4, NEK5, NEK6, NEK7, NEK9, NIM1K, NLK, NTRK1, NTRK2, NTRK3, NUAK1, NUAK2, OSR1, PAK1, PAK2, PAK3, PAK4, PAK5, PAK6, PDGFRA, PDGFRB, PDPK1, PHKG1, PHKG2, PI4KB, PIK3C2B, PIK3C2G, PIK3C3, PIK3CA, PIK3CB, PIK3CD, PIK3CG, PIKFYVE, PIM1, PIM2, PIM3, PIP4K2B, PIP4K2C, PIP5K1A, PIP5K1C, PKMYT1, PKN1, PKN2, PLK1, PLK2, PLK3, PLK4, PRKCD, PRKCE, PRKCH, PRKCI, PRKCQ, PRKD1, PRKD2, PRKD3, PRKG1, PRKG2, PRKX, PTK2, PTK2B, PTK6, RAF1, RET, RIOK1, RIOK2, RIOK3, RIPK1, RIPK2, RIPK4, ROCK1, ROCK2, ROS1, RPS6KB1, SBK1, SGK1, SGK2, SGK3, SIK2, SIK3, SLK, SNRK, SRC, SRMS, SRPK1, SRPK2, SRPK3, STK10, STK11, STK16, STK17A, STK17B, STK24, STK25, STK26, STK3, STK32A, STK32B, STK32C, STK33, STK35, STK36, STK38L, STK39, SYK, TAOK1, TAOK2, TAOK3, TBK1, TEC, TEK, TESK1, TGFBR1, TGFBR2, TIE1, TLK1, TLK2, TNIK, TNK1, TNK2, TNNI3K, TRPM6, TSSK1B, TSSK3, TTK, TXK, TYRO3, ULK1, ULK2, ULK3, VRK2, WEE1, WEE2, WNK1, WNK2, WNK3, WNK4, ZAP70
Column: media-14.xlsx-Table_S14_-_KINOMEscan_data-DiscoveRx_Gene_Symbol

Genes (387): AAK1, ABL1, ABL2, ACVR1, ACVR1B, ACVR2A, ACVR2B, ACVRL1, AKT1, AKT2, AKT3, ALK, ANKK1, AURKA, AURKB, AURKC, AXL, BLK, BMP2K, BMPR1A, BMPR1B, BMPR2, BMX, BRAF, BRSK1, BRSK2, BTK, BUB1, CAMK1, CAMK1D, CAMK1G, CAMK2A, CAMK2B, CAMK2D, CAMK2G, CAMK4, CAMKK1, CAMKK2, CASK, CDC42BPA, CDC42BPB, CDC42BPG, CDK11A, CDK13, CDK14, CDK15, CDK16, CDK17, CDK18, CDK19, CDK2, CDK3, CDK4, CDK5, CDK7, CDK8, CDK9, CDKL1, CDKL2, CDKL3, CDKL5, CHEK1, CHEK2, CHUK, CILK1, CIT, CLK1, CLK2, CLK3, CLK4, COQ8A, COQ8B, CSF1R, CSK, CSNK1A1, CSNK1A1L, CSNK1D, CSNK1E, CSNK1G1, CSNK1G2, CSNK1G3, CSNK2A1, CSNK2A2, DAPK1, DAPK2, DAPK3, DCLK1, DCLK2, DCLK3, DDR1, DDR2, DMPK, DSTYK, DYRK1A, DYRK1B, DYRK2, EGFR, EIF2AK1, EIF2AK2, EIF2AK4, EPHA1, EPHA2, EPHA3, EPHA4, EPHA5, EPHA6, EPHA7, EPHA8, EPHB1, EPHB2, EPHB3, EPHB4, EPHB6, ERBB2, ERBB3, ERBB4, FER, FES, FGFR1, FGFR2, FGFR3, FGFR4, FGR, FLT1, FLT3, FLT4, FRK, FYN, GAK, GRK1, GRK2, GRK3, GRK4, GRK7, GSK3A, GSK3B, HASPIN, HCK, HIPK1, HIPK2, HIPK3, HIPK4, HUNK, IGF1R, IKBKB, IKBKE, INSR, INSRR, IRAK1, IRAK3, IRAK4, ITK, JAK1, JAK2, JAK3, KDR, KIT, LATS1, LATS2, LCK, LIMK1, LIMK2, LRRK2, LTK, LYN, MAK, MAP2K1, MAP2K2, MAP2K3, MAP2K4, MAP2K5, MAP2K6, MAP2K7, MAP3K1, MAP3K10, MAP3K11, MAP3K12, MAP3K13, MAP3K14, MAP3K15, MAP3K19, MAP3K2, MAP3K20, MAP3K3, MAP3K4, MAP3K5, MAP3K6, MAP3K7, MAP3K9, MAP4K1, MAP4K2, MAP4K3, MAP4K4, MAP4K5, MAPK1, MAPK10, MAPK11, MAPK12, MAPK13, MAPK14, MAPK15, MAPK3, MAPK4, MAPK6, MAPK7, MAPK8, MAPK9, MAPKAPK2, MAPKAPK5, MARK1, MARK2, MARK3, MARK4, MAST1, MATK, MELK, MERTK, MET, MINK1, MKNK1, MKNK2, MST1R, MTOR, MUSK, MYLK, MYLK2, MYLK3, MYLK4, MYO3A, MYO3B, NEK1, NEK10, NEK11, NEK2, NEK3, NEK4, NEK5, NEK6, NEK7, NEK9, NLK, NTRK1, NTRK2, NTRK3, NUAK1, NUAK2, OXSR1, PAK1, PAK2, PAK3, PAK4, PAK5, PAK6, PDGFRA, PDGFRB, PDPK1, PHKG1, PHKG2, PI4KB, PIK3C2B, PIK3C2G, PIK3C3, PIK3CA, PIK3CB, PIK3CD, PIK3CG, PIKFYVE, PIM1, PIM2, PIM3, PIP4K2B, PIP4K2C, PIP5K1A, PIP5K1C, PKMYT1, PKN1, PKN2, PLK1, PLK2, PLK3, PLK4, PNCK, PRKAA1, PRKAA2, PRKACA, PRKACB, PRKCD, PRKCE, PRKCH, PRKCI, PRKCQ, PRKD1, PRKD2, PRKD3, PRKG1, PRKG2, PRKX, PRP4K, PTK2, PTK2B, PTK6, RAF1, RET, RIOK1, RIOK2, RIOK3, RIPK1, RIPK2, RIPK4, ROCK1, ROCK2, ROS1, RPS6KA1, RPS6KA2, RPS6KA3, RPS6KA4, RPS6KA5, RPS6KA6, RPS6KB1, SBK1, SGK1, SGK2, SGK3, SIK1, SIK2, SLK, SNRK, SRC, SRMS, SRPK1, SRPK2, SRPK3, STK10, STK11, STK16, STK17A, STK17B, STK24, STK25, STK26, STK3, STK32A, STK32B, STK32C, STK33, STK35, STK36, STK38, STK38L, STK39, STK4, SYK, TAOK1, TAOK2, TAOK3, TBK1, TEC, TEK, TESK1, TGFBR1, TGFBR2, TIE1, TLK1, TLK2, TNIK, TNK1, TNK2, TNNI3K, TRPM6, TSSK1B, TSSK3, TTK, TXK, TYK2, TYRO3, ULK1, ULK2, ULK3, VRK2, WEE1, WEE2, WNK1, WNK2, WNK3, WNK4, YES1, ZAP70
Column: media-14.xlsx-Table_S14_-_KINOMEscan_data-Entrez_Gene_Symbol

Genes (8): AURKB, MAP2K2, MARK4, PIK3CB, STK24, STK26, TLK1, TLK2
Column: NIHPP2025.08.03.668359V1-supplement-1.pdf-0-Kinase

Paper: PMC12324462
